Paper: PMC11647899
Source: Rummagene, which extracts columns of genes from supplementary tables. Genes are given as human symbols even where the study used another organism, and not in the table's order.

Column: am3c11935_si_002.pdf-4-Framework_Codes
Genes (6): LTA, FAU, SOD1, OPRM1, TCFL5, C11orf65
